Paper: PMC9379253
Gene lists read by software from the paper's tables and supplementary files (Rummagene). Names were converted to human gene symbols, whatever the organism studied; row order is not kept.

Column: Table_4.xls-Variant_details_of_coding_drive-Unnamed_5
Caption: Click here for additional data file
Genes (11): C9 CDHR5 CDKN2A COLEC12 DHRS4 KHDRBS2 LINGO2 PRLR SLC22A6 TP53 ZNF442

Column: Table_6.xls-BioPlanet_2019_pathways_enrich-Genes
Caption: Click here for additional data file
Genes (12): ABCA4 C9 CDKN2A COLEC12 DHRS4 LUM PPP1R1A PRLR PTPRD SLC22A6 TP53 ZNF442

Column: Table_3.xlsx-dNdS_CV-CODING-gene_name_1
Caption: Click here for additional data file
Genes (50): ADAMTSL1 ATXN1 C6 C9 CDHR5 CNTNAP3 COLEC12 CYP21A2 DHRS4 DLGAP3 DNAJB5 H3C2 HIVEP1 IFNA17 IFNE INTS1 KHDRBS2 KRT14 LINGO2 MSMP NRSN1 OR4L1 OR52N4 OR5A1 OR6X1 OR8B2 OR8H2 PCDHGA12 PLCXD3 POTEC PRLR RNASEL RREB1 SLC22A6 SLC22A8 SMARCD2 SPATA31G1 SPR TM2D1 TP53 TUBB2A TYRP1 UBAP2 UBFD1 WDR24 YTHDF2 ZBED11 ZNF442 ZNF69 ZNF804A

Column: Table_3.xlsx-3UTR-ONCODRIVEFML-GENE_ID; Table_3.xlsx-3UTR-ONCODRIVEFML-SYMBOL
Caption: Click here for additional data file
Genes (63): ABCA4 ACBD3 ACOX1 ADGRL3 AGBL4 ALDH3B2 ATP13A4 BAG1 C12orf56 C1QTNF8 CACNG7 CCM2L CDAN1 CHI3L2 CNKSR2 CPA4 CRISPLD1 EHD1 EVC FANK1 GREB1 GRK2 HOXD9 INAVA KCNJ11 KCNMA1 LRRC75A LUM MAN1C1 MDH2 MOCOS NAP1L2 NFKBID NKX3-2 NOSIP P2RY6 PLXNA2 PNISR PPP1R1A PSD3 RRN3 SCML4 SCN2B SLC15A1 SMG5 SPPL3 ST3GAL2 TAL2 TGFBR1 THRSP TLN2 TMEM220 TMEM35A TPM4 TSGA13 UBE3D UNC5CL WDR41 XKR6 YY1AP1 ZNF587B ZNF608 ZNHIT6
